Paper: PMC4686657
Gene lists read by software from the paper's tables and supplementary files (Rummagene). Names were converted to human gene symbols, whatever the organism studied; row order is not kept.

Column: ncomms10028-s6.xlsx-Sheet1-Supplementary_Data_5_Interactome_of_E2f1_and_E2f3_in_TKO_HCC
Caption: Supplementary Data 5Interactome of E2f1 and E2f3 in TKO HCC. List of proteins present in the E2f1- and E2f3-pull down fractions in TKO HCC. Proteins are classified by biological functions
Genes (113): ACTL6A, ACTR3, ADD1, ADD2, ADD3, AHCTF1, AP2A1, AP2B1, AQR, ARHGAP45, ARHGEF12, ARID1A, ARID1B, ASH2L, BCLAF1, CCAR2, CDC5L, CDCA2, CHAMP1, CNOT1, CNOT12, COBLL1, COL14A1, CPSF3, CRTC2, DDB1, DDX39B, DHX9, DNAAF2, DYNC1H1, EFTUD2, EIF3B, EIF4A3, EML1, EML4, FCHSD2, GPHN, GSTM3, IQGAP1, ISYNA1, KDM6A, KMT2D, KMT2E, LMNA, LMNB1, LMNB2, MAP3K1, MCF2L, MTOR, MYBBP1A, MYO18A, NCBP1, NFAT5, NIBAN1, NUMA1, NVL, PABPC1, PABPC4, PAXIP1, PDE3A, PHLDB1, PITPNM1, PLEKHA5, PRDX4, PRKD2, PRRC1, PSMD2, PTPN23, PYGB, RBBP5, RBM25, RC3H1, RPRD2, RRBP1, RUVBL1, RUVBL2, SEC23A, SEC31A, SF3B1, SF3B3, SMARCA2, SMARCA4, SMARCA5, SMARCB1, SMARCC1, SMARCC2, SMARCD2, SMARCE1, SNRNP200, SPAG9, SREBF1, STRIP1, STRN3, SUN2, TBC1D2B, TBC1D5, THRAP3, TJP2, TMEM131, TOP2A, TSC1, TSC2, TTC13, UBE3D, UCK1, UCKL1, UPRT, XPO1, YBX1, ZBTB20, ZC3H14, ZHX2, ZHX3

Column: ncomms10028-s6.xlsx-Sheet1-Unnamed_3
Caption: Supplementary Data 5Interactome of E2f1 and E2f3 in TKO HCC. List of proteins present in the E2f1- and E2f3-pull down fractions in TKO HCC. Proteins are classified by biological functions
Genes (44): ACTN4, ALDH4A1, ANXA5, AP3B1, ATXN2L, BCS1L, CARD11, CARM1, CDH5, DDI2, DIS3L, EVI5, FOCAD, H4C1, MAVS, MCM4, MPRIP, MTREX, MYH11, NCAPD2, NCAPG, NCAPH, PDCD6IP, POLD1, POLD2, POLD3, PPP1R12A, PRDX3, RB1, RIF1, SEPSECS, SFXN1, SHCBP1, SMC1A, SMC2, SMC3, SMC4, TBC1D15, TBC1D17, TPD52L2, TRIM28, TRIOBP, TSFM, ZC3H7B
